Paper: PMC10212979 (part 2 of 5)
Gene lists read by software from the paper's tables and supplementary files (Rummagene). Names were converted to human gene symbols, whatever the organism studied; row order is not kept.

Column: mmc6.xlsx-colon_cluster_markers-gene
Caption: Clustering identified eight colonic epithelial cell types based on their marker genes (Figure S4A, **Table S5**)  Table S5. Marker genes used to annotate cluster identities of single-cell transcriptomic data GSE116222, related to Figures 3 and S4
Genes (2004): A1CF, AAK1, ABCA5, ABCB1, ABCC3, ABCG2, ABHD12, ABHD17A, ABHD17C, ABHD3, ABRACL, ACAA1, ACAA2, ACADS, ACADVL, ACAP1, ACHE, ACOT8, ACOX1, ACP5, ACSL5, ACTB, ACTN4, ACTR3, ACVRL1, ADAM28, ADAR, ADH1C, ADIRF, ADM, ADPGK, ADTRP, AGPAT2, AGR2, AGR3, AHCYL1, AHCYL2, AHNAK, AK1, AKAP13, AKAP19, AKIRIN1, AKNA, AKR1B10, AKR7A3, ALDH1A1, ALDH1B1, ALDH2, ALDOA, ALG13, ALKBH5, ALOX5AP, AMN, ANAPC16, ANG, ANKRD11, ANKRD12, ANKRD28, ANKRD37, ANKRD40CL, ANKRD9, ANP32B, ANPEP, ANXA1, ANXA11, ANXA13, ANXA2, ANXA4, ANXA5, ANXA7, AOC1, AP1S2, APBB1IP, APEX1, APLP2, APOBR, APPL2, APRT, AQP8, ARC, AREG, ARF3, ARF4, ARFGEF3, ARFIP2, ARHGAP9, ARHGDIB, ARHGEF1, ARID4B, ARID5A, ARID5B, ARL1, ARL14, ARL3, ARL4C, ARL5A, ARL6IP5, ARLN, ARMCX3, ARPC1B, ARPC2, ARPC3, ARPC5, ARPP19, ARRDC4, ARSA, ASCL2, ASL, ASPH, ASS1, ATF3, ATM, ATOH1, ATP10B, ATP1A1, ATP1B1, ATP1B3, ATP2A3, ATP2B1, ATP5F1A, ATP5F1B, ATP5F1D, ATP5MC1, ATP5MC2, ATP5MC3, ATP5ME, ATP5MK, ATP5PF, ATP6V0A1, ATP6V0D1, ATP6V0E1, ATP6V1B2, ATP6V1E1, ATP6V1F, ATP6V1G1, ATP8A1, ATP8B1, ATRX, ATXN10, AURKB, AVPI1, B2M, B3GNT3, B3GNT5, B3GNT7, B4GALT1, BACH1, BAIAP2L1, BANF1, BANK1, BASP1, BAZ1A, BAZ2B, BBLN, BCAS1, BCAS2, BCL10, BCL2A1, BCL7C, BCLAF1, BDP1, BEST2, BEST4, BEX2, BEX3, BICDL2, BIN2, BIRC3, BIRC5, BLOC1S2, BLOC1S6, BLVRB, BMP2, BNIP3, BNIP3L, BOLA3, BPTF, BRD2, BRD4, BRK1, BSG, BST2, BTF3, BTG1, BTG2, BTG3, BTN3A2, BTNL3, BUB3, BZW1, BZW2, C11orf58, C11orf86, C12orf57, C12orf75, C19orf33, C1QBP, C1QTNF12, C1orf115, C1orf116, C1orf21, C1orf210, C1orf35, C2CD4B, C5orf24, C6orf141, C9orf152, C9orf78, CA1, CA12, CA2, CA4, CA7, CAB39, CACNA1A, CACUL1, CACYBP, CADPS, CALM1, CALM3, CAMK2D, CAMK2N1, CAMK4, CAMLG, CAP1, CAPG, CAPN1, CAPN2, CAPN8, CAPZA1, CAPZA2, CAPZB, CARD16, CARHSP1, CASP10, CASP4, CASP7, CAST, CBFA2T2, CBLB, CBX3, CBX6, CC2D1A, CCDC12, CCDC124, CCDC34, CCDC50, CCDC59, CCDC68, CCDC85B, CCL15, CCL20, CCL28, CCL4, CCL5, CCN1, CCN2, CCND1, CCND2, CCNDBP1, CCNH, CCNI, CCNYL1, CCR7, CCSER2, CCT2, CCT3, CCT4, CD151, CD160, CD164, CD177, CD19, CD2, CD22, CD24, CD247, CD2AP, CD320, CD37, CD3D, CD3E, CD3G, CD40, CD44, CD47, CD48, CD52, CD53, CD55, CD59, CD6, CD63, CD69, CD7, CD74, CD79A, CD79B, CD82, CD83, CD8A, CD8B, CD9, CD96, CD99, CDA, CDC20, CDC42EP5, CDC42SE1, CDC42SE2, CDCA7, CDH1, CDH17, CDHR2, CDHR5, CDK18, CDK4, CDK6, CDKN1A, CDKN1B, CDKN1C, CDKN2B, CEACAM1, CEACAM5, CEACAM6, CEACAM7, CEBPG, CEBPZ, CELF2, CEMIP2, CENPF, CENPM, CENPW, CEP15, CES2, CFDP1, CFL1, CFLAR, CGN, CHCHD10, CHD1, CHD2, CHD7, CHGA, CHGB, CHIC2, CHLSN, CHMP1A, CHMP1B, CHMP2A, CHMP2B, CHMP4B, CHMP5, CHORDC1, CHP1, CHP2, CHST12, CIB1, CIRBP, CISD1, CITED2, CKAP4, CKB, CKLF, CKS1B, CKS2, CLCA1, CLCA4, CLCN2, CLDN23, CLDN3, CLDN4, CLDN7, CLDND1, CLEC2B, CLEC2D, CLIC5, CLK1, CLRN3, CLSTN1, CLTB, CMBL, CMC2, CMTM6, CNBP, CNIH4, CNN3, CNOT2, CNOT6L, CNOT7, CNPY2, CNPY3, COL17A1, COMMD6, COMT, CORO1A, CORO1B, COTL1, COX17, COX6A1, COX6C, COX7A2L, COXFA4, COXFA4L3, CPE, CRACR2B, CRB3, CREB3L1, CREBRF, CRELD2, CREM, CRIP1, CRIPT, CRYBA2, CSDE1, CSKMT, CSRNP1, CST3, CST7, CSTB, CTDSP2, CTNNA1, CTNNB1, CTNND1, CTSA, CTSC, CTSD, CTSE, CTSH, CTSS, CTSW, CTSZ, CTTN, CUTA, CXADR, CXCL1, CXCL2, CXCL3, CXCR4, CXCR6, CXXC4, CYB5A, CYBA, CYC1, CYCS, CYLD, CYP2W1, CYP3A5, CYRIB, CYSTM1, CYTIP, DAB2, DBNL, DCP1A, DCTN6, DDAH2, DDC, DDIT3, DDIT4, DDX17, DDX18, DDX21, DDX24, DDX39A, DDX3X, DDX46, DDX5, DDX6, DEDD2, DEFB1, DEK, DENND4A, DEPP1, DGAT1, DHRS11, DHRS3, DHRS9, DHX36, DMAC1, DNAJA1, DNAJA4, DNAJB1, DNAJB11, DNAJB6, DNAJB9, DNAJC10, DNAJC12, DNM2, DNMT1, DNPH1, DOCK8, DOK2, DOK4, DPP7, DRAM2, DRAP1, DSC2, DSG2, DSP, DST, DTYMK, DUSP1, DUSP2, DUSP4, DUSP5, DUT, DYNC2I1, DYNC2I2, DYNLRB1, DYNLT1, DYRK2, EBPL, ECE1, ECI1, EDN1, EEF1A1, EEF1B2, EEF1D, EEF1G, EEF2, EEIG1, EFHD2, EFNA1, EGLN3, EGR1, EGR3, EGR4, EID1, EIF1, EIF1AX, EIF1B, EIF2S3, EIF3D, EIF3E, EIF3F, EIF3H, EIF3J, EIF3L, EIF3M, EIF4A1, EIF4A2, EIF4B, EIF4EBP1, EIF4EBP2, EIF5, EIF5A, EIF5B, EIF6, ELAPOR1, ELF1, ELF3, ELL2, ELOB, ELOVL5, EMB, EMC10, EMD, EML4, EMP1, EMP3, ENDOD1, ENO1, ENSA, ENTPD1, ENTPD8, EPC1, EPCAM, EPHB2, EPHB3, EPN1, EPS8, EPS8L1, EPS8L2, EPS8L3, ERBIN, ERGIC1, ERH, ERI3, ERLEC1, ERLN, ERN1, ERN2, ERRFI1, ESD, ESPN, ETF1, ETHE1, ETNK1, ETS1, ETS2, ETV1, EVI2A, EVI2B, EVL, EXD3, EZR, F11R, F2RL1, FABP1, FABP2, FABP5, FAM107B, FAM162A, FAM177A1, FAM32A, FAM3D, FAU, FBL, FBLIM1, FBP1, FBXO32, FBXW5, FCGBP, FCGRT, FDPS, FEM1C, FERMT1, FEV, FFAR4, FGFR1OP2, FHL2, FKBP11, FKBP1A, FKBP2, FLNA, FLNB, FMNL1, FNBP1, FNBP4, FOS, FOSB, FOSL2, FOXA3, FOXP1, FRMD1, FRYL, FTH1, FTL, FUCA1, FUOM, FUS, FXYD3, FXYD5, FYB1, FYN, FYTTD1, G3BP2, GABARAP, GABARAPL1, GABARAPL2, GABPB1, GADD45GIP1, GALNT3, GAS6, GBP2, GBP3, GCG, GCH1, GCHFR, GCLC, GCNT3, GDA, GDF15, GDI1, GDI2, GDPD3, GFUS, GGA1, GGCT, GGH, GGT6, GHITM, GIMAP7, GIPC1, GK, GLIPR1, GLRX, GLS, GLUL, GMDS, GMFG, GMNN, GNA11, GNA13, GNAI2, GNAS, GNB1, GNG12, GNG2, GNG5, GNG7, GNL3, GNLY, GOLM1, GPA33, GPBP1, GPR15LG, GPR160, GPR171, GPR183, GPR65, GPRC5A, GPRC5C, GPSM3, GPT, GPX2, GRB2, GRN, GSKIP, GSN, GSTP1, GTF3A, GUCA2A, GUCA2B, GUCY2C, GUK1, GYPC, GZMA, GZMB, GZMM, H1-10, H1-2, H2AC6, H2AJ, H2AX, H2AZ1, H2AZ2, H3-3A, H3-3B, H4C3, HBP1, HCLS1, HCST, HDHD3, HDLBP, HELLS, HEPACAM2, HEPH, HERC4, HERPUD1, HERPUD2, HES1, HES4, HES6, HEXIM1, HHLA2, HID1, HIF1A, HIGD1A, HK2, HLA-A, HLA-B, HLA-C, HLA-DMA, HLA-DMB, HLA-DPA1, HLA-DPB1, HLA-DQA1, HLA-DQB1, HLA-DRA, HLA-DRB1, HLA-DRB5, HLA-E, HLA-F, HMG20B, HMGA1, HMGB1, HMGB2, HMGB3, HMGCR, HMGCS1, HMGCS2, HMGN1, HMGN2, HMGN3, HNF4A, HNRNPA0, HNRNPA1, HNRNPA1L3, HNRNPA2B1, HNRNPA3, HNRNPAB, HNRNPC, HNRNPD, HNRNPDL, HNRNPH1, HNRNPH3, HNRNPK, HNRNPR, HOPX, HOXB9, HP1BP3, HPCAL1, HPGD, HRCT1, HSD11B2, HSD17B11, HSD17B12, HSD17B2, HSP90AA1, HSP90B1, HSPA1A, HSPA5, HSPA8, HSPB1, HSPD1, HSPE1, HSPH1, HTATIP2, HTATSF1, ICA1, ICAM3, ID1, ID2, ID3, ID4, IDH2, IDI1, IDS, IER2, IER3, IFI16, IFI27, IFI27L2, IFI35, IFITM2, IFITM3, IFNGR1, IFNGR2, IGFBP2, IL13RA1, IL18, IL1R2, IL2RB, IL2RG, IL32, IL4R, IL7R, ILF3, IMPDH2, INAVA, INF2, INO80C, INSM1, INSR, INTS6, IRF2BP2, IRF8, IRS2, ISCA1, ISCU, ISG15, ISG20, ISOC2, ITGA1, ITGA4, ITGAE, ITGB1, ITGB4, ITLN1, ITM2A, ITM2B, ITM2C, ITPRID2, ITSN2, JAK1, JAML, JMJD1C, JOSD1, JOSD2, JPT1, JUP, KCNK1, KCNN4, KCTD12, KDELR1, KDELR2, KDM5A, KDM6B, KIF5C, KLF10, KLF2, KLF4, KLF5, KLF6, KLHL24, KLK1, KLRB1, KLRC2, KLRD1, KMT2E, KPNA2, KPNB1, KRT18, KRT19, KRT20, KRT8, KRTCAP3, KTN1, LAG3, LAMA3, LAMB3, LAMC2, LAMP1, LAPTM4A, LAPTM5, LARP1B, LASP1, LAT2, LBH, LCK, LCOR, LCP1, LDHA, LDHB, LDHD, LDLR, LDLRAD4, LEFTY1, LEPROTL1, LFNG, LGALS1, LGALS2, LGALS3, LGALS3BP, LGALS4, LIMA1, LIMD2, LIMS1, LIPH, LITAF, LMAN1, LMNA, LMO7, LPIN1, LPIN2, LPXN, LRATD1, LRP10, LRRC1, LRRC19, LRRC26, LRRC42, LRRC59, LRRFIP1, LSM3, LSM4, LSM5, LSM7, LSM8, LSP1, LSR, LTB, LUC7L3, LY6E, LY86, LY9, LYAR, LYN, LYPD8, LYSMD2, LYZ, M6PR, MAF1, MAFB, MAL2, MALL, MANF, MAOA, MAP1LC3A, MAP1LC3B, MAP2K2, MAP3K2, MAP3K8, MAP7, MAPK1IP1L, MAPK3, MAPK6, MARCKSL1, MAT2A, MATR3, MAX, MBNL1, MBP, MCL1, MCM7, MCOLN3, MCRIP1, MDK, MDM4, MEAF6, MED10, MED4, MEF2C, MEP1A, METAP2, METTL21A, METTL26, METTL9, MGAT4A, MGLL, MGST1, MGST3, MICOS13, MIDN, MIEN1, MIER3, MIF, MIS18BP1, MISP, MKI67, MLEC, MLPH, MLXIP, MLXIPL, MMP24OS, MOB1A, MOGAT3, MORF4L1, MORF4L2, MPC2, MPST, MRFAP1, MRPL1, MRPL11, MRPL12, MRPL18, MRPL23, MRPL4, MRPL41, MRPS12, MRPS26, MRPS33, MRPS34, MRPS6, MRPS7, MS4A1, MS4A12, MS4A8, MSI2, MSLN, MSMO1, MSN, MT-ND4L, MT1E, MT1F, MT1G, MT1H, MT1M, MT1X, MT2A, MTDH, MTHFD2, MTPN, MUC1, MUC12, MUC13, MUC2, MUC4, MUC5B, MVD, MVP, MXD1, MXI1, MYADM, MYC, MYCBP2, MYDGF, MYH14, MYH9, MYL12A, MYL12B, MYL6, MYL6B, MYO15B, MYO1A, MYO5B, MZT2A, MZT2B, N4BP2L2, NAA38, NAA50, NAAA, NACA, NANS, NAP1L1, NAP1L4, NAPRT, NASP, NBDY, NBEAL1, NBL1, NBPF14, NCLN, NCOA7, NCOR2, NDFIP1, NDFIP2, NDRG1, NDRG2, NDUFA1, NDUFA3, NDUFAB1, NDUFAF8, NDUFB10, NDUFB3, NDUFB7, NDUFB9, NDUFC2, NDUFS6, NDUFS7, NDUFS8, NDUFV1, NECTIN2, NEU1, NEURL1, NEUROD1, NFE2L2, NFIC, NFKB1, NFKB2, NFKBID, NGLY1, NHERF1, NHERF2, NHERF4, NHP2, NIBAN2, NICOL1, NIFK, NISCH, NKG7, NKTR, NKX2-2, NLRP1, NME1, NME4, NOB1, NONO, NOP53, NOP56, NOP58, NOX1, NPDC1, NPM1, NPTN, NPW, NQO1, NR1H2, NR3C1, NR4A1, NR4A2, NSA2, NSD3, NT5C3A, NUCB2, NUCKS1, NUCLEOLIN, NUDT1, NUDT8, NUPR1, NUSAP1, NXT1, OAS1, OASL, OAZ1, OAZ2, OCIAD2, ODC1, ODF2L, OFD1, OGA, OLFM4, OPTN, ORAI2, ORMDL1, ORMDL2, OSBPL8, OST4, OSTC, OSTF1, OTOP2, P2RX4, P2RY10, P4HB, PA2G4, PABPC1, PABPC4, PABPN1, PACSIN2, PADI2, PAFAH1B2, PAFAH1B3, PAG1, PAIP2, PAK2, PAM, PAPOLA, PAPSS2, PAQR8, PARK7, PARM1, PARP1, PARP14, PAXX, PBX1, PBXIP1, PCBD1, PCBP1, PCBP2, PCBP4, PCK1, PCLAF, PCNA, PCNP, PCSK1, PCSK1N, PDCD4, PDCD5, PDCD6IP, PDCL3, PDE3B, PDE4B, PDE4C, PDE4D, PDE9A, PDIA3, PDIA4, PDIA6, PDLIM1, PDLIM2, PDLIM5, PDZK1IP1, PEBP1, PEMT, PER1, PERP, PEX26, PFDN5, PFKFB3, PFKP, PFN2, PGCKA1, PGK1, PHACTR1, PHB1, PHB2, PHF1, PHF20, PHGR1, PHLDA1, PHLDA2, PI3, PIGR, PIGZ, PIK3IP1, PIK3R1, PIM1, PIM2, PIM3, PINK1, PIP4K2A, PIP5K1B, PITHD1, PKIB, PKIG, PKM, PKP3, PLA2G10, PLA2G12A, PLA2G2A, PLAAT2, PLAAT4, PLAC8, PLAUR, PLCD1, PLCD3, PLEC, PLEKHG6, PLIN3, PLK2, PLOD2, PLPP1, PLPP5, PLS1, PLSCR1, PMAIP1, PMM1, PNISR, PNPLA2, PNRC1, POLD2, POLD4, POLE3, POLR1D, POLR2J3, POLR2L, POMP, POR, POU2F2, PPA1, PPARD, PPARG, PPDPF, PPHLN1, PPIB, PPIG, PPP1CA, PPP1CB, PPP1R10, PPP1R11, PPP1R12A, PPP1R14D, PPP1R18, PPP1R1B, PPP1R2, PPP2CB, PPP2R5C, PPP3CA, PPP4R3A, PRAC1, PRAP1, PRC1, PRDM1, PRDM2, PRDX2, PRDX4, PRDX5, PRDX6, PRELID1, PRELID3B, PRF1, PRKAR1A, PRKCB, PRKCH, PRMT1, PRMT2, PRMT9, PRNP, PROX1, PRPF38B, PRPH, PRR13, PRR15, PRR15L, PRRC2C, PRSS23, PRSS3, PRSS8, PRXL2A, PSENEN, PSMA2, PSMA4, PSMB5, PSMB9, PSMG1, PSORS1C1, PTGER4, PTGES3, PTK6, PTMA, PTMS, PTPN1, PTPN22, PTPN7, PTPRC, PTPRH, PTPRN2, PTTG1, PTTG1IP, PUM1, PYCARD, PYCR1, PYHIN1, PYY, QDPR, QPCT, QPRT, QTRT1, RAB11A, RAB26, RAB27A, RAB2A, RAB3B, RAB4B, RAB5C, RAB5IF, RAB7A, RAB8A, RAB8B, RAB9A, RABAC1, RABL6, RAC1, RAC2, RACK1, RALB, RALGAPA1, RALGPS2, RAN, RANBP1, RANBP2, RAP1A, RAP1B, RAP1GAP, RAP2B, RARRES2, RASA4, RASD1, RASGEF1B, RASSF3, RASSF5, RASSF6, RBCK1, RBM23, RBM3, RBM38, RBM39, RBM47, RBM8A, RBMX, RBPJ, RCAN1, RCAN3, RCN1, REEP3, REG4, REL, RELB, REP15, REPIN1, RER1, RETNLB, RETREG1, RETSAT, REV3L, REX1BD, REXO2, RFK, RFX3, RFX6, RGCC, RGMB, RGS1, RGS10, RGS2, RHEB, RHOB, RHOBTB3, RHOC, RHOD, RHOF, RHOG, RHOH, RHOV, RHPN2, RILPL2, RIOK3, RNASE1, RNASEH2C, RNASET2, RND3, RNF11, RNF125, RNF149, RNF168, RNF181, RNF186, RNF19A, RNF213, RNF7, RNMT, RNPEPL1, RNPS1, ROCK1, ROMO1, RORA, RPAIN, RPL10, RPL10A, RPL11, RPL12, RPL13, RPL14, RPL15, RPL17, RPL18A, RPL19, RPL21, RPL22, RPL22L1, RPL23, RPL23A, RPL24, RPL26, RPL27, RPL27A, RPL3, RPL30, RPL31, RPL32, RPL34, RPL35, RPL35A, RPL36A, RPL37, RPL39, RPL4, RPL5, RPL6, RPL7, RPL7A, RPL7L1, RPL9, RPLP0, RPLP1, RPS10, RPS11, RPS12, RPS13, RPS14, RPS15A, RPS16, RPS17, RPS18, RPS19, RPS2, RPS20, RPS21, RPS23, RPS24, RPS25, RPS27, RPS27A, RPS28, RPS3, RPS3A, RPS4X, RPS4Y1, RPS5, RPS6, RPS7, RPS8, RPS9, RPSA, RPSA2, RRBP1, RRM2, RSAD2, RSF1, RSL1D1, RSL24D1, RSRC1, RSRP1, RTF1, RTN4, RTRAF, RUBCNL, RUNX3, S100A10, S100A11, S100A14, S100A16, S100A4, S100A6, S100P, SAMD9, SAMSN1, SARAF, SAT1, SAT2, SBDS, SCAF11, SCARB2, SCG2, SCG3, SCG5, SCGN, SCIN, SCNN1A, SCNN1B, SCP2, SDC4, SDCBP, SDCBP2, SDF2L1, SEC11C, SEC24D, SEC61A1, SEC61B, SEC61G, SEC62, SELENBP1, SELENOH, SELENOK, SELENOM, SELENOP, SELENOT, SELENOW, SEMA3B, SERBP1, SERINC2, SERP1, SERPINA1, SERPINB1, SERPINB6, SERPINB9, SERPINH1, SERTAD1, SESN3, SET, SEZ6L2, SF1, SFN, SFPQ, SGK1, SGK2, SGSM3, SH2D2A, SH3BGRL, SH3BGRL3, SH3KBP1, SHD, SHROOM1, SINHCAF, SIRAL2, SIRT6, SIVA1, SKAP1, SKAP2, SKIL, SKP1, SLA, SLA2, SLBP, SLC12A2, SLC16A1, SLC16A3, SLC17A4, SLC20A1, SLC20A2, SLC25A23, SLC25A5, SLC25A6, SLC26A2, SLC26A3, SLC29A4, SLC2A3, SLC38A1, SLC38A11, SLC39A5, SLC39A7, SLC40A1, SLC44A4, SLC4A4, SLC50A1, SLC51A, SLC51B, SLC67A1, SLC6A8, SLC7A5, SLIRP, SLPI, SMAD5, SMAP2, SMARCA5, SMC2, SMC4, SMCHD1, SMDT1, SMIM14, SMIM22, SMIM24, SMIM31, SMIM5, SMOC2, SMPD1, SMPDL3A, SNORC, SNRNP25, SNRPB, SNRPB2, SNRPD1, SNRPD2, SNRPE, SNRPF, SNRPG, SNRPN, SNU13, SNX2, SNX3, SNX9, SOCS1, SOCS3, SOD1, SOD3, SON, SORD, SOX4, SOX9, SPAG9, SPATS2L, SPCS2, SPDEF, SPIB, SPINK1, SPINK4, SPINK5, SPINT1, SPINT2, SPOCK2, SPPL2A, SPRY1, SPTSSA, SQOR, SQSTM1, SRF, SRGN, SRI, SRP19, SRP9, SRPK1, SRRM1, SRSF11, SRSF2, SRSF3, SRSF5, SRSF7, SS18L2, SSB, SSBP1, SSBP3, SSBP4, SSR2, SSR3, SSR4, ST13, ST14, ST3GAL4, ST6GAL1, ST6GALNAC1, ST6GALNAC6, STAP2, STARD10, STAT4, STK17A, STK17B, STK24, STK4, STMN1, STOML2, STRAP, STX12, STX3, STX5, SUB1, SUCLG1, SULT1A1, SULT1A2, SULT1B1, SUMO1, SUMO2, SUN2, SURF4, SYAP1, SYNE2, SYNGR2, SYP, SYT13, SYTL2, SYTL3, TAF1D, TAF7, TAGLN2, TANK, TAX1BP1, TAX1BP3, TBC1D10C, TBPL1, TCEA1, TCEA3, TCEAL4, TCEAL8, TCEAL9, TCF7L2, TCIM, TCOF1, TDG, TDP2, TEDC1, TENT5A, TENT5C, TERF2IP, TFF1, TFF3, TGFB1, TGIF1, THOP1, TICAM1, TIGIT, TIMM10, TIMM13, TIMP1, TINAGL1, TIPARP, TJP3, TK1, TKT, TLCD4, TLE4, TLE5, TLN1, TM4SF1, TM4SF5, TM9SF3, TMBIM1, TMBIM6, TMC4, TMC5, TMCC3, TMCO1, TMED2, TMED3, TMED9, TMEM106C, TMEM120A, TMEM123, TMEM141, TMEM160, TMEM171, TMEM176A, TMEM176B, TMEM230, TMEM238L, TMEM243, TMEM258, TMEM37, TMEM45B, TMEM50A, TMEM54, TMEM59, TMIGD1, TMPO, TMPRSS2, TMPRSS4, TMSB4X, TMT1A, TMX4, TNFAIP3, TNFAIP8, TNFRSF14, TNFRSF18, TNFRSF1A, TNFRSF1B, TNFRSF21, TNFSF10, TNIP1, TNNC2, TNRC6B, TOMM20, TOMM22, TOMM40, TOMM7, TOP2A, TOX, TP53I3, TP53INP1, TP53INP2, TPH1, TPM1, TPMT, TPPP3, TPRN, TPSG1, TPT1, TRA2B, TRABD2A, TRAM1, TRAP1, TRAPPC1, TRAT1, TRIB1, TRIM15, TRIM2, TRIM28, TRIM31, TRIM38, TRIR, TRMT112, TRPM4, TRPM6, TSC22D1, TSC22D3, TSPAN1, TSPAN13, TSPAN3, TSPAN8, TSPO, TSPYL1, TSPYL2, TST, TSTD1, TTC14, TTC3, TTC39C, TTR, TUBA1A, TUBA1B, TUBA1C, TUBA4A, TUBB, TUBB2A, TUT4, TXN, TXNDC17, TXNIP, TXNRD1, TYMP, TYMS, UBA52, UBALD1, UBC, UBE2A, UBE2B, UBE2C, UBE2D2, UBE2D3, UBE2I, UBE2N, UBE2S, UBL5, UBXN1, UCN3, UCP2, UFC1, UGP2, UGT2B17, UPP1, UQCC2, UQCR10, UQCRC1, UQCRH, UQCRQ, USH1C, USP15, USP36, USP53, UXT, VAMP2, VAMP8, VAPA, VARS1, VDAC1, VDAC2, VGF, VILL, VIM, VMP1, VPREB3, VPS13A, VPS28, VPS37B, VSIG2, VWA5B2, WASL, WBP11, WDR1, WDR6, WDR74, WFDC2, WIPF1, WSB1, WSB2, WTAP, XBP1, XCL2, XDH, YBX1, YBX3, YME1L1, YPEL5, YWHAE, YWHAG, YWHAZ, ZBTB7A, ZC3HAV1, ZEB2, ZFAND2A, ZFAND5, ZFAND6, ZFP36, ZFP36L1, ZFP36L2, ZG16, ZG16B, ZKSCAN1, ZNF165, ZNF331, ZNF428, ZNF511, ZNF580, ZNF593, ZNF706, ZWINT

Column: mmc6.xlsx-colon_cellType_markers-Unnamed_6
Genes (1675): AAK1, ABCB1, ABCC3, ABCG2, ABHD12, ABHD17A, ABHD17C, ABHD3, ABRACL, ACAA1, ACAA2, ACADS, ACADVL, ACAP1, ACHE, ACOT8, ACOX1, ACP5, ACSL5, ACTB, ACTN4, ACTR3, ACVRL1, ADAM28, ADAR, ADH1C, ADIRF, ADM, ADPGK, ADTRP, AGPAT2, AGR2, AGR3, AHCYL2, AHNAK, AK1, AKAP13, AKAP19, AKIRIN1, AKNA, AKR1B10, AKR7A3, ALDH1A1, ALDH2, ALDOA, ALG13, ALKBH5, ALOX5AP, AMN, ANAPC16, ANG, ANKRD12, ANKRD28, ANKRD37, ANKRD40CL, ANKRD9, ANP32B, ANPEP, ANXA1, ANXA11, ANXA13, ANXA2, ANXA4, ANXA5, AOC1, AP1S2, APBB1IP, APEX1, APLP2, APOBR, APPL2, APRT, AQP8, AREG, ARF3, ARF4, ARFIP2, ARHGAP9, ARHGDIB, ARHGEF1, ARID4B, ARID5A, ARID5B, ARL1, ARL14, ARL4C, ARL5A, ARL6IP5, ARLN, ARPC1B, ARPC2, ARPC3, ARPC5, ARPP19, ARRDC4, ARSA, ASL, ASPH, ASS1, ATF3, ATM, ATOH1, ATP10B, ATP1A1, ATP1B1, ATP1B3, ATP2B1, ATP5F1B, ATP5F1D, ATP5MC1, ATP5MC3, ATP5ME, ATP5MK, ATP5PF, ATP6V0D1, ATP6V0E1, ATP6V1E1, ATP6V1F, ATP6V1G1, ATRX, B2M, B3GNT3, B3GNT5, B3GNT7, B4GALT1, BACH1, BAIAP2L1, BANF1, BANK1, BASP1, BAZ1A, BCAS1, BCAS2, BCL10, BCL2A1, BCLAF1, BDP1, BEST2, BEST4, BEX3, BICDL2, BIN2, BIRC3, BLOC1S2, BLVRB, BMP2, BOLA3, BPTF, BRK1, BSG, BST2, BTF3, BTG1, BTG2, BTG3, BTN3A2, BTNL3, BUB3, BZW1, C11orf58, C11orf86, C12orf57, C12orf75, C19orf33, C1QBP, C1QTNF12, C1orf115, C1orf116, C1orf21, C1orf210, C1orf35, C9orf152, C9orf78, CA1, CA12, CA2, CA4, CA7, CAB39, CACYBP, CALM1, CALM3, CAMK2N1, CAMK4, CAMLG, CAP1, CAPG, CAPN1, CAPN2, CAPN8, CAPZA1, CAPZA2, CAPZB, CARD16, CASP10, CASP4, CASP7, CAST, CBLB, CBX3, CCDC34, CCDC50, CCDC59, CCDC68, CCDC85B, CCL15, CCL20, CCL28, CCL4, CCL5, CCND2, CCNDBP1, CCNH, CCNI, CCNYL1, CCR7, CCSER2, CCT2, CCT4, CD151, CD160, CD164, CD177, CD19, CD2, CD22, CD24, CD247, CD2AP, CD320, CD37, CD3D, CD3E, CD3G, CD40, CD44, CD47, CD48, CD52, CD53, CD55, CD59, CD6, CD63, CD69, CD7, CD74, CD79A, CD79B, CD82, CD83, CD8A, CD8B, CD9, CD96, CD99, CDA, CDC42EP5, CDC42SE1, CDC42SE2, CDCA7, CDH1, CDH17, CDHR2, CDHR5, CDK4, CDKN1A, CDKN1B, CDKN2B, CEACAM1, CEACAM5, CEACAM6, CEACAM7, CEBPG, CEBPZ, CELF2, CEMIP2, CENPF, CENPM, CENPW, CES2, CFDP1, CFL1, CFLAR, CGN, CHCHD10, CHD1, CHD2, CHIC2, CHLSN, CHMP1A, CHMP1B, CHMP2A, CHMP2B, CHMP4B, CHMP5, CHP1, CHP2, CHST12, CIB1, CIRBP, CISD3, CITED2, CKAP4, CKB, CKLF, CKS1B, CKS2, CLCA1, CLCA4, CLCN2, CLDN23, CLDN3, CLDN4, CLDN7, CLDND1, CLEC2B, CLEC2D, CLIC5, CLK1, CLRN3, CLSTN1, CLTB, CMBL, CMC2, CMTM6, CNBP, CNIH4, CNOT2, CNOT6L, CNPY3, COL17A1, COMMD6, CORO1A, CORO1B, COTL1, COX17, COX6A1, COX6C, COXFA4L3, CRACR2B, CRB3, CREB3L1, CREBRF, CRELD2, CREM, CRIP1, CSDE1, CSKMT, CSRNP1, CST3, CST7, CSTB, CTDSP2, CTNNA1, CTNNB1, CTNND1, CTSA, CTSC, CTSD, CTSE, CTSH, CTSS, CTSW, CTSZ, CTTN, CUTA, CXADR, CXCL2, CXCL3, CXCR4, CXCR6, CYC1, CYCS, CYLD, CYP3A5, CYRIB, CYSTM1, CYTIP, DBNL, DCTN6, DDAH2, DDIT4, DDX17, DDX18, DDX21, DDX24, DDX3X, DDX46, DDX5, DDX6, DEDD2, DEFB1, DEK, DENND4A, DGAT1, DHRS11, DHRS3, DHRS9, DHX36, DNAJB6, DNAJB9, DNAJC10, DNAJC12, DNM2, DNMT1, DNPH1, DOCK8, DOK2, DOK4, DPP7, DRAM2, DRAP1, DSC2, DSG2, DSP, DST, DTYMK, DUSP1, DUSP2, DUSP4, DUSP5, DUT, DYNC2I2, DYNLRB1, DYNLT1, DYRK2, ECE1, EDN1, EEF1A1, EEF1B2, EEF1D, EEF1G, EEF2, EEIG1, EFHD2, EGLN3, EGR1, EID1, EIF1, EIF1AX, EIF1B, EIF2S3, EIF3D, EIF3E, EIF3F, EIF3H, EIF3J, EIF3L, EIF3M, EIF4A2, EIF4B, EIF4EBP1, EIF4EBP2, EIF5, EIF5B, EIF6, ELAPOR1, ELF1, ELOB, ELOVL5, EMB, EMD, EML4, EMP1, EMP3, ENDOD1, ENO1, ENSA, ENTPD1, ENTPD8, EPC1, EPCAM, EPHB2, EPHB3, EPN1, EPS8, EPS8L1, EPS8L2, EPS8L3, ERBIN, ERGIC1, ERI3, ERLEC1, ERLN, ERRFI1, ESPN, ETF1, ETHE1, ETNK1, ETS1, EVI2A, EVI2B, EVL, EXD3, EZR, F11R, F2RL1, FABP1, FABP2, FABP5, FAM107B, FAM162A, FAM177A1, FAM32A, FAM3D, FAU, FBL, FBLIM1, FBXO32, FBXW5, FCGBP, FCGRT, FDPS, FEM1C, FFAR4, FGFR1OP2, FHL2, FKBP11, FKBP1A, FKBP2, FLNA, FLNB, FMNL1, FNBP1, FNBP4, FOS, FOSB, FOSL2, FOXA3, FOXP1, FRMD1, FRYL, FTH1, FTL, FUCA1, FUOM, FUS, FXYD3, FXYD5, FYB1, FYN, FYTTD1, G3BP2, GABARAP, GABARAPL1, GABARAPL2, GABPB1, GADD45GIP1, GALNT3, GBP2, GBP3, GCHFR, GCNT3, GDA, GDF15, GDI2, GDPD3, GFUS, GGA1, GGCT, GGT6, GHITM, GIMAP7, GIPC1, GK, GLIPR1, GLRX, GLS, GMDS, GMFG, GMNN, GNA11, GNA13, GNAI2, GNG12, GNG2, GNG5, GNG7, GNL3, GNLY, GOLM1, GPA33, GPBP1, GPR15LG, GPR171, GPR183, GPR65, GPRC5A, GPRC5C, GPSM3, GPT, GPX2, GRB2, GRN, GSKIP, GSN, GSTP1, GTF3A, GUCA2A, GUCA2B, GUK1, GYPC, GZMA, GZMB, GZMM, H1-2, H2AC6, H2AJ, H2AX, H2AZ1, H2AZ2, H3-3A, H3-3B, H4C3, HBP1, HCLS1, HCST, HDHD3, HDLBP, HELLS, HEPACAM2, HEPH, HERC4, HERPUD1, HERPUD2, HES1, HES4, HES6, HEXIM1, HHLA2, HID1, HIF1A, HIGD1A, HK2, HLA-A, HLA-B, HLA-C, HLA-DMA, HLA-DMB, HLA-DPA1, HLA-DPB1, HLA-DQA1, HLA-DQB1, HLA-DRA, HLA-DRB1, HLA-DRB5, HLA-E, HLA-F, HMG20B, HMGA1, HMGB1, HMGB2, HMGCR, HMGCS1, HMGCS2, HMGN1, HMGN2, HNF4A, HNRNPA0, HNRNPA1, HNRNPA1L3, HNRNPAB, HNRNPC, HNRNPD, HNRNPDL, HNRNPK, HOPX, HPCAL1, HPGD, HRCT1, HSD11B2, HSD17B11, HSD17B2, HSP90B1, HSPA8, HSPB1, HSPD1, HSPE1, HTATIP2, ICAM3, ID1, ID2, IDH2, IDI1, IDS, IER2, IFI16, IFI27, IFI27L2, IFI35, IFITM2, IFITM3, IFNGR1, IFNGR2, IGFBP2, IL13RA1, IL18, IL1R2, IL2RB, IL2RG, IL32, IL4R, IL7R, ILF3, IMPDH2, INAVA, INF2, INO80C, IRF2BP2, IRF8, ISCA1, ISCU, ISG15, ISG20, ISOC2, ITGA1, ITGA4, ITGAE, ITGB4, ITLN1, ITM2A, ITM2B, ITM2C, ITPRID2, ITSN2, JAK1, JAML, JMJD1C, JOSD1, JOSD2, JPT1, JUP, KCNK1, KDELR1, KDELR2, KDM6B, KLF2, KLF4, KLF5, KLF6, KLK1, KLRB1, KLRC2, KLRD1, KMT2E, KPNA2, KPNB1, KRT18, KRT19, KRT20, KRT8, KTN1, LAG3, LAMA3, LAMB3, LAMC2, LAMP1, LAPTM4A, LAPTM5, LARP1B, LASP1, LAT2, LBH, LCK, LCOR, LCP1, LDHA, LDHB, LDHD, LDLR, LDLRAD4, LEFTY1, LEPROTL1, LGALS1, LGALS2, LGALS3, LGALS3BP, LGALS4, LIMA1, LIMD2, LIMS1, LITAF, LMAN1, LMNA, LMO7, LPIN1, LPIN2, LPXN, LRATD1, LRP10, LRRC1, LRRC19, LRRC26, LRRC59, LRRFIP1, LSM3, LSM5, LSM7, LSM8, LSP1, LSR, LTB, LUC7L3, LY6E, LY86, LY9, LYAR, LYN, LYPD8, LYZ, M6PR, MAF1, MAFB, MAL2, MALL, MANF, MAOA, MAP1LC3B, MAP2K2, MAP3K2, MAP3K8, MAPK1IP1L, MAPK3, MAPK6, MARCKSL1, MATR3, MAX, MBNL1, MBP, MCL1, MCM7, MDK, MDM4, MEAF6, MED10, MED4, MEF2C, MEP1A, METTL21A, METTL26, METTL9, MGAT4A, MGLL, MGST3, MICOS13, MIDN, MIEN1, MIER3, MIF, MIS18BP1, MISP, MKI67, MLEC, MLPH, MMP24OS, MOB1A, MOGAT3, MORF4L1, MPST, MRFAP1, MRPL1, MRPL11, MRPL12, MRPL41, MRPS12, MRPS26, MRPS34, MRPS6, MS4A1, MS4A12, MSMO1, MSN, MT-ND4L, MT1F, MT1G, MT1H, MT1M, MT1X, MT2A, MTDH, MTHFD2, MTPN, MUC1, MUC12, MUC13, MUC2, MUC4, MUC5B, MVD, MVP, MXD1, MXI1, MYADM, MYC, MYCBP2, MYDGF, MYH14, MYH9, MYL12A, MYL12B, MYL6, MYO15B, MYO1A, MYO5B, MZT2A, N4BP2L2, NAA38, NAA50, NAAA, NACA, NANS, NAP1L1, NAP1L4, NAPRT, NASP, NBDY, NBEAL1, NBL1, NCOR2, NDFIP2, NDRG1, NDRG2, NDUFA1, NDUFA3, NDUFAF8, NDUFB10, NDUFB3, NDUFB7, NDUFB9, NDUFS6, NDUFS7, NDUFS8, NDUFV1, NECTIN2, NEURL1, NFE2L2, NFIC, NFKB1, NFKB2, NFKBID, NGLY1, NHERF1, NHERF2, NHERF4, NHP2, NIBAN2, NICOL1, NKG7, NKTR, NME1, NOP53, NOP56, NOP58, NPDC1, NPM1, NPTN, NQO1, NR1H2, NR3C1, NR4A1, NR4A2, NSD3, NT5C3A, NUCB2, NUCKS1, NUCLEOLIN, NUDT1, NUDT8, NUPR1, NUSAP1, NXT1, OAS1, OASL, OAZ1, OCIAD2, ODF2L, OFD1, OGA, OLFM4, OPTN, ORAI2, ORMDL1, ORMDL2, OSBPL8, OST4, OSTC, OSTF1, OTOP2, P2RX4, P2RY10, P4HB, PA2G4, PABPC1, PACSIN2, PADI2, PAFAH1B3, PAG1, PAIP2, PAK2, PAPOLA, PAPSS2, PAQR8, PARK7, PARM1, PARP1, PARP14, PAXX, PBXIP1, PCBD1, PCBP1, PCBP2, PCK1, PCLAF, PCNA, PCNP, PCSK1N, PDCD4, PDCD5, PDCD6IP, PDCL3, PDE3B, PDE4B, PDE4C, PDE4D, PDE9A, PDIA3, PDIA4, PDIA6, PDLIM1, PDLIM2, PDLIM5, PDZK1IP1, PER1, PERP, PEX26, PFDN5, PFKFB3, PFKP, PGCKA1, PGK1, PHACTR1, PHB1, PHB2, PHF1, PHF20, PHGR1, PHLDA1, PHLDA2, PI3, PIGR, PIGZ, PIK3IP1, PIK3R1, PIM1, PIM2, PIM3, PINK1, PIP4K2A, PIP5K1B, PITHD1, PKIB, PKIG, PKM, PKP3, PLA2G10, PLA2G2A, PLAAT2, PLAAT4, PLAC8, PLAUR, PLCD1, PLCD3, PLEC, PLEKHG6, PLIN3, PLOD2, PLPP1, PLPP5, PLS1, PLSCR1, PMAIP1, PMM1, PNISR, PNPLA2, PNRC1, POLD2, POLD4, POLR2J3, POMP, POR, POU2F2, PPARD, PPARG, PPDPF, PPHLN1, PPIB, PPIG, PPP1CA, PPP1CB, PPP1R11, PPP1R12A, PPP1R14D, PPP1R18, PPP1R1B, PPP1R2, PPP2CB, PPP2R5C, PPP4R3A, PRAC1, PRAP1, PRDM1, PRDM2, PRDX2, PRDX4, PRDX5, PRDX6, PRELID1, PRELID3B, PRF1, PRKAR1A, PRKCB, PRKCH, PRMT1, PRMT2, PRMT9, PRNP, PRPF38B, PRR13, PRR15, PRR15L, PRRC2C, PRSS23, PRSS3, PRSS8, PRXL2A, PSENEN, PSMA2, PSMB9, PSORS1C1, PTGER4, PTGES3, PTK6, PTMA, PTMS, PTPN1, PTPN22, PTPN7, PTPRC, PTPRH, PTTG1IP, PYCARD, PYCR1, PYHIN1, QTRT1, RAB11A, RAB27A, RAB2A, RAB4B, RAB5C, RAB5IF, RAB7A, RAB8A, RAB8B, RAB9A, RABAC1, RAC1, RAC2, RACK1, RALB, RALGAPA1, RALGPS2, RAN, RANBP1, RANBP2, RAP1A, RAP1B, RAP1GAP, RAP2B, RARRES2, RASD1, RASGEF1B, RASSF3, RASSF5, RBCK1, RBM23, RBM3, RBM38, RBM39, RBM47, RBM8A, RBMX, RBPJ, RCAN1, RCAN3, REEP3, REG4, REL, RELB, REP15, RER1, RETNLB, RETREG1, RETSAT, RFK, RGCC, RGS1, RGS10, RGS2, RHEB, RHOC, RHOD, RHOF, RHOG, RHOH, RHOV, RHPN2, RILPL2, RIOK3, RNASE1, RNASET2, RND3, RNF125, RNF149, RNF168, RNF181, RNF19A, RNF213, RNF7, RNMT, RNPS1, ROCK1, ROMO1, RORA, RPL10, RPL10A, RPL11, RPL12, RPL13, RPL14, RPL15, RPL17, RPL18A, RPL19, RPL21, RPL22, RPL22L1, RPL23, RPL23A, RPL24, RPL26, RPL27, RPL27A, RPL3, RPL30, RPL31, RPL32, RPL34, RPL35, RPL35A, RPL36, RPL36A, RPL37, RPL37A, RPL39, RPL4, RPL5, RPL6, RPL7, RPL7A, RPL7L1, RPL9, RPLP0, RPLP1, RPS10, RPS11, RPS12, RPS13, RPS14, RPS15A, RPS16, RPS17, RPS18, RPS19, RPS2, RPS20, RPS21, RPS23, RPS24, RPS25, RPS27, RPS27A, RPS3, RPS3A, RPS4X, RPS4Y1, RPS5, RPS6, RPS7, RPS8, RPSA, RPSA2, RSAD2, RSL1D1, RSL24D1, RSRP1, RTN4, RUBCNL, RUNX3, S100A10, S100A11, S100A14, S100A16, S100A4, S100A6, S100P, SAMD9, SAMSN1, SARAF, SBDS, SCAF11, SCNN1A, SCNN1B, SCP2, SDC4, SDCBP, SDCBP2, SDF2L1, SEC11C, SEC24D, SEC61B, SEC61G, SELENBP1, SELENOK, SELENOM, SELENOP, SELENOT, SELENOW, SEMA3B, SERBP1, SERINC2, SERP1, SERPINA1, SERPINB1, SERPINB6, SERPINB9, SERTAD1, SESN3, SET, SF1, SFN, SGK1, SGK2, SGSM3, SH2D2A, SH3BGRL, SH3BGRL3, SH3KBP1, SHD, SHROOM1, SIRAL2, SIRT6, SIVA1, SKAP1, SKAP2, SKIL, SKP1, SLA, SLA2, SLBP, SLC12A2, SLC16A1, SLC16A3, SLC17A4, SLC20A1, SLC20A2, SLC25A23, SLC25A5, SLC25A6, SLC26A2, SLC26A3, SLC2A3, SLC38A1, SLC39A5, SLC39A7, SLC40A1, SLC44A4, SLC4A4, SLC50A1, SLC51A, SLC51B, SLC67A1, SLC6A8, SLC7A5, SMAP2, SMARCA5, SMC4, SMCHD1, SMIM14, SMIM22, SMIM31, SMIM5, SMPD1, SMPDL3A, SNORC, SNRPB, SNRPB2, SNRPD1, SNRPD2, SNRPE, SNRPF, SNRPG, SNRPN, SNU13, SNX2, SNX3, SNX9, SOCS1, SOCS3, SOD1, SOX4, SPATS2L, SPCS2, SPDEF, SPIB, SPINK1, SPINK4, SPINK5, SPINT1, SPINT2, SPOCK2, SPPL2A, SPRY1, SPTSSA, SQOR, SQSTM1, SRGN, SRI, SRPK1, SRRM1, SRSF2, SRSF3, SRSF5, SRSF7, SS18L2, SSB, SSR2, SSR3, SSR4, ST14, ST3GAL4, ST6GAL1, ST6GALNAC1, ST6GALNAC6, STAP2, STARD10, STAT4, STK17A, STK17B, STK24, STK4, STMN1, STOML2, STRAP, STX12, STX3, STX5, SUB1, SULT1A1, SULT1A2, SULT1B1, SUMO1, SUMO2, SUN2, SURF4, SYAP1, SYNE2, SYNGR2, SYTL2, SYTL3, TAF1D, TAF7, TAGLN2, TANK, TAX1BP1, TAX1BP3, TBC1D10C, TCEA1, TCEA3, TCEAL8, TCEAL9, TCF7L2, TCOF1, TDP2, TENT5C, TERF2IP, TFF1, TFF3, TGFB1, TGIF1, THOP1, TICAM1, TIGIT, TIMM13, TINAGL1, TIPARP, TJP3, TK1, TKT, TLCD4, TLE4, TLE5, TLN1, TM4SF1, TM4SF5, TM9SF3, TMBIM1, TMBIM6, TMC4, TMC5, TMCC3, TMCO1, TMED2, TMED3, TMED9, TMEM106C, TMEM120A, TMEM123, TMEM141, TMEM171, TMEM176A, TMEM176B, TMEM230, TMEM238L, TMEM243, TMEM258, TMEM37, TMEM45B, TMEM50A, TMEM54, TMEM59, TMIGD1, TMPO, TMPRSS2, TMPRSS4, TMSB4X, TMT1A, TMX4, TNFAIP3, TNFAIP8, TNFRSF14, TNFRSF18, TNFRSF1A, TNFRSF1B, TNFRSF21, TNFSF10, TNIP1, TNNC2, TNRC6B, TOMM20, TOMM40, TOMM7, TOP2A, TP53I3, TP53INP2, TPM1, TPMT, TPRN, TPSG1, TPT1, TRA2B, TRABD2A, TRAM1, TRAP1, TRAPPC1, TRAT1, TRIB1, TRIM15, TRIM28, TRIM31, TRIM38, TRIR, TRMT112, TRPM6, TSC22D1, TSC22D3, TSPAN1, TSPAN13, TSPAN3, TSPAN8, TSPYL1, TSPYL2, TST, TSTD1, TTC14, TTC3, TTC39C, TUBA1A, TUBA1B, TUBA1C, TUBA4A, TUBB, TUT4, TXNDC17, TXNIP, TXNRD1, TYMP, UBA52, UBC, UBE2A, UBE2B, UBE2C, UBE2D2, UBE2D3, UBE2I, UBE2N, UBE2S, UBL5, UBXN1, UCP2, UGP2, UGT2B17, UPP1, UQCC2, UQCR10, UQCRC1, UQCRQ, USH1C, USP15, USP36, USP53, UXT, VAMP2, VAMP8, VAPA, VDAC1, VDAC2, VILL, VIM, VMP1, VPREB3, VPS28, VPS37B, VSIG2, WASL, WBP11, WDR1, WDR74, WFDC2, WIPF1, WSB1, WSB2, WTAP, XBP1, XCL2, XDH, YBX1, YBX3, YPEL5, YWHAZ, ZC3HAV1, ZEB2, ZFAND2A, ZFAND5, ZFAND6, ZFP36, ZFP36L1, ZFP36L2, ZG16, ZG16B, ZNF165, ZNF331, ZNF511, ZNF593, ZNF706
